Gene lists read by software from the paper's tables and supplementary files (Rummagene). Names were converted to human gene symbols, whatever the organism studied; row order is not kept.

Genes (24): COL10A1 COL11A1 COL11A2 COL12A1 COL16A1 COL18A1 COL1A1 COL1A2 COL22A1 COL23A1 COL24A1 COL2A1 COL3A1 COL4A1 COL4A2 COL4A4 COL4A5 COL4A6 COL5A1 COL5A2 COL5A3 COL6A2 COL7A1 COL9A1
Column: 41586_2026_11132_MOESM1_ESM.pdf-7-Protein

Genes (29): COL10A1 COL11A1 COL11A2 COL12A1 COL13A1 COL1A1 COL1A2 COL2A1 COL3A1 COL4A1 COL4A2 COL4A3 COL4A4 COL4A5 COL4A6 COL5A1 COL5A2 COL5A3 COL6A1 COL6A2 COL6A3 COL6A5 COL6A6 COL7A1 COL8A1 COL8A2 COL9A1 COL9A2 COL9A3
Column: 41586_2026_11132_MOESM1_ESM.pdf-19-GN

Genes (30): AHSG AKAP13 ALB ANO5 BGLAP BGN CHAD CLEC11A CLEC3B COL14A1 COL15A1 COL16A1 COL17A1 COL18A1 COL19A1 COL20A1 COL21A1 COL22A1 COL23A1 COL24A1 COL25A1 COL26A1 COL27A1 COL28A1 COLEC12 CPZ DCD DCN DLL3 DPT
Column: 41586_2026_11132_MOESM1_ESM.pdf-20-GN

Genes (28): DVL3 EMID1 EMILIN1 FCN2 FCN3 GAPDH GLDN HSP90AB1 HSPG2 HTRA1 ITIH1 KMT2D KRT1 LYZ MMP17 NUCB2 OMD POSTN SCARA3 SERPINA1 SERPINC1 SERPINF1 SHANK3 THBS1 VIM VIT VTN ZNF804A
Column: 41586_2026_11132_MOESM1_ESM.pdf-21-GN

Genes (24): KRT10 KRT13 KRT14 KRT15 KRT16 KRT17 KRT2 KRT222 KRT24 KRT27 KRT28 KRT3 KRT4 KRT5 KRT6A KRT6B KRT72 KRT74 KRT75 KRT77 KRT78 KRT79 KRT8 KRT9
Column: 41586_2026_11132_MOESM1_ESM.pdf-22-GN

Genes (17): AHSG ALB CHAD COL11A1 COL11A2 COL1A1 COL1A2 COL24A1 COL2A1 COL3A1 COL5A1 COL5A2 COL7A1 F10 SERPINF1 SPARC VTN
Column: 41586_2026_11132_MOESM1_ESM.pdf-23-Unnamed_1

Genes (28): COL10A1 COL11A1 COL11A2 COL12A1 COL13A1 COL1A1 COL1A2 COL2A1 COL3A1 COL4A1 COL4A2 COL4A3 COL4A4 COL4A5 COL4A6 COL5A1 COL5A2 COL5A3 COL6A1 COL6A2 COL6A3 COL6A6 COL7A1 COL8A1 COL8A2 COL9A1 COL9A2 COL9A3
Column: 41586_2026_11132_MOESM1_ESM.pdf-24-Sample

Genes (17): ACTB AHSG ALB BGLAP BGN COLEC12 DLL3 EMID1 EMILIN1 GDF10 GLDN MARCO SCARA3 SHANK3 VIM VTN WDR33
Column: 41586_2026_11132_MOESM1_ESM.pdf-26-Sample

Paper: PMC13808890
